Gene lists read by software from the paper's tables and supplementary files (Rummagene). Names were converted to human gene symbols, whatever the organism studied; row order is not kept.

Genes (10): AFF1, ATP5PF, C2, C3, C4A, C5, C6, F2, F3, F5
Column: IJPsy-49-182.nxml--Electrode
Caption: Independent groups t-test analysis (Mann-Whitney U-test) [**Table 2**]  P3 amplitudes at various electrode positions in high risk and low risk groups: mean, standard deviation, significanceAF3AF4F5F3F1FZF2F4F6FCZC5C3C1CZC2C4C6

Paper: PMC2902091
